Gene lists read by software from the paper's tables and supplementary files (Rummagene). Names were converted to human gene symbols, whatever the organism studied; row order is not kept.

Genes (5): DNAH11 FCGR2A LRFN2 PSCA ZBTB20
Column: v1.xml-Table_3-Unnamed_9

Paper: PMC5568652
